Paper: PMC13782021
Gene lists read by software from the paper's tables and supplementary files (Rummagene). Names were converted to human gene symbols, whatever the organism studied; row order is not kept.

Column: 395_2026_1208_MOESM1_ESM.docx-0-Target
Genes (9): ACTB, AKR1B10, CXCL10, IKBKG, MT-CO2, PCNA, SOD1, SOD2, SOX9
